Paper: PMC3098752
Source: Rummagene, which extracts columns of genes from supplementary tables. Genes are given as human symbols even where the study used another organism, and not in the table's order.

Column: v1.xml-Table_2-Genes
Genes (10): ABCB1, CYP1A2, CYP2B6, CYP2C19, CYP2C9, CYP2D6, CYP3A4, TPMT, UGT1A1, VKORC1
